Paper: PMC7106634
Gene lists read by software from the paper's tables and supplementary files (Rummagene). Names were converted to human gene symbols, whatever the organism studied; row order is not kept.

Column: 12935_2020_Article_1180.nxml--Node
Caption: modules, there were 14 hub nodes were identified, including 12 DEGs (CA2, SLC4A4, CA4, TMEM2**3**)  Nodes with more than 15 connections in the DEG-DEL co-expression networkCA2SLC4A4CA4TMEM236RP11-396O20.2CHP2SLC26A3SLC51BSNHG11TTI1YTHDF1GID8NELFCDCD4
Genes (12): CA2 CA4 CD4 CHP2 GID8 NELFCD SLC26A3 SLC4A4 SLC51B TMEM236 TTI1 YTHDF1
